Gene lists read by software from the paper's tables and supplementary files (Rummagene). Names were converted to human gene symbols, whatever the organism studied; row order is not kept.

Genes (58): RIGI SAMD9L DHX58 HERC5 IRF7 DDX60L NMI ADAR TRIM5 OAS2 ZNFX1 VAMP5 STAT1 EIF2AK2 PARP9 SAMD9 PML PSMB9 APOBEC3G IFIT3 PSMB8 PSME2 PTPN1 TRIM25 ISG15 IFI16 MX2 ISG20 IRF9 SP100 OAS3 WARS1 XAF1 IFI27 UBE2L6 RSAD2 STAT3 PLAAT4 IFI6 TRIM22 IFIH1 IFI44 BANK1 FAS MX1 APOL6 NFKBIA CASP1 PARP14 SAMHD1 LGALS3BP IFI35 HIF1A EPSTI1 GBP2 DDX60 B2M HERC6
Column: jvi.02035-24-s0008.xlsx-Sheet3-Interferon_stimulated_gene; jvi.02035-24-s0010.xlsx-Sheet5-Interferon_stimulated_gene

Genes (40): ID2 EHF CEBPB YY1 USF2 XBP1 RUNX3 CHD1 STAT1 HMGB2 YWHAZ BACH1 NFAT5 NFKB1 NFE2L2 BATF3 IRF8 FOS PPARG FOXN3 SPI1 EP300 CEBPZ GTF2B FOSL1 AKR1A1 ATF4 RXRA ETS2 HIF1A IRF7 RUNX1 CEBPA TOPORS CEBPD EPAS1 REL EGR2 BHLHE41 NR3C1
Column: jvi.02035-24-s0009.xlsx-Sheet1-TF

Genes (1793): ZFR REL UPF3B RAP1A PDCD11 TNFSF18 CCPG1 CMC1 KRR1 EIF3A MAGOH GNA15 PLXNA1 H2BC5 FAM114A1 PMAIP1 RUNX3 CCNG1 ADRM1 PRR7 AMOT IRF5 HIF1A MYD88 PHLDB1 GRPEL2 ERGIC1 PDLIM1 TAX1BP1 GSN SPRED1 ARRB2 SIN3A TFG RER1 HIPK3 RXRA TRAM1 PSMC2 UBTD1 HYAL2 SMNDC1 ARID4B VPS25 RNPEPL1 CGGBP1 RNF146 SGK1 IMP3 EGFL7 CFP VWA5A AASDH ASPH PADI2 PHF20L1 JDP2 ANKRD33B ATP1A1 TFEB EIF3I PPP2R5E TOR1AIP2 ARHGAP9 KLF4 S100A11 DGKD TGFA CDKN1B MIDN CCM2 PCF11 SLC16A3 SMAP2 SEMA4A CTSA TNFRSF1A ACTG1 CWC25 PRKAR2B GLA PFN1 UTP3 IFNGR1 SLC38A10 SAT1 CDC42SE1 PLBD2 CITED2 FOSL2 ASNS RAP2B PRPF38A MYO1E YY1 DYRK3 EFR3A GNS FOSB FBXL20 ACSS1 CTDNEP1 RIPK1 ITM2C NFKB1 ARHGAP12 ATP6V1G1 EXOSC4 EED PRPF40A MRPL52 CAMK2D MAPKAP1 PFDN1 TMEM11 RPL37 FBXO34 PPIG ATP6V1C1 NDUFB8 CLK3 GMFG GNAI2 DENR LPCAT3 NUDT3 PPM1G ZFAND2A OAS2 RPS5 DAZAP2 GSR LRP10 ZC3H13 LAPTM4A SCIN CASS4 OSBPL8 HSBP1 NCOR2 L3MBTL3 RNF13 TRMT2A MARK2 RPS18 PHACTR1 SKIL ZC3H15 RAB1B MAP4K3 AXL IKBKB CNOT2 SLC31A2 ACTN1 APP OSBPL11 SDC2 NPEPPS USP15 NRG1 APC GPATCH4 PICALM DBN1 SKAP2 SEMA7A BCAR1 TSR1 ETV3 PABPC1 ZBTB7A STAB1 EHD1 TMEM70 COMMD9 YRDC TNIP1 STOM LEPROTL1 GBP2 DUSP11 FMNL1 ARPC3 ORAI1 DDX27 RBM8A AP1S2 LRRFIP2 IDO1 MED7 PTPN6 LYN ISG20 S100A12 GCNT2 NECAP2 HDDC2 CHMP4B USP6NL GIMAP4 RHOB RNASEL ELOVL5 EFNB1 CTTNBP2NL NCF2 RPL32 SRP19 SH3BGRL3 ZDHHC8 TCEA1 FKBP5 AMMECR1 OGFRL1 ATAD2 G6PC3 TMEM126A ZNF800 RAD21 PSMF1 CREB3 ACSL1 RRBP1 PRDX4 RSL24D1 SIAH2 ATPAF2 MRAS SMTN CDK7 ANXA5 ITSN2 HSP90AB1 RAC1 ROCK1 MEX3C HSPBP1 UNK PSMD14 MKKS SLC38A2 SEC24A ST8SIA1 JAG1 TFPI2 TUBA4A NFE2L2 CDK17 TSPAN13 PIK3R5 PRCC MGST1 EIF4EBP1 ADAMTSL4 CPSF2 IL1A DIAPH2 WDR1 MTCH1 YWHAH RASSF3 RAC2 PABPN1 USP33 ZC3H18 KYNU CREBBP PSMD3 RHBDF2 SHMT2 TMEM26 HERC5 GCLC LCP2 FOSL1 AAMP MTFR1 TFEC PARP14 TPT1 C11orf58 UQCRFS1 KCNAB2 ARAP1 RAB7A ARHGEF7 THBS1 RPS6KA1 MED24 SLC1A5 RBM15 RPL38 CD9 SH2B2 CD86 ZC3HAV1 IPO5 B3GNT5 MAP2K3 FABP3 RBM28 TP53BP1 EDEM3 PI4K2A ANKRD11 LHFPL2 ETS2 THAP5 HMGN4 NCOA7 GDI2 SLC25A33 PLSCR1 DHX8 RPL35 ETF1 GRB10 MVP PPP1CC UQCC4 EMILIN2 LITAF AFF1 FAM20C WTAP SRRM1 TIPARP CAST C1orf52 CSRNP1 ACER3 CCND3 EML4 CMIP ADAM17 OAZ1 SECISBP2 RPL7 ABR PARP12 ARK2N FTSJ3 SNX10 PPP4C NPC2 AZI2 TSKU TAB2 HNRNPA0 TNFSF13B SAFB CASP3 MAX CCDC88A REST TLL2 PRKCB EGLN3 GDE1 DAAM1 ATF3 ARHGEF11 SLC16A6 CDC5L ID2 G3BP2 DUSP2 GAPDH BFAR NAA25 PDK1 PCGF3 LAPTM5 SIGLEC1 HNMT LIN37 RSF1 MAP3K8 DDX17 PHB1 PPM1J CASP10 RDX TRIB1 PDGFB RYBP PFKFB3 ITIH5 NOP58 NFE2L1 RAP1B RIN2 KPNA3 UCHL3 UGP2 GJC1 TMEM131 IER5 SLC6A6 DLGAP4 PIAS1 UNC50 PPM1M CHD3 B4GALT1 PTPRC CST3 ERP29 RNF169 STX11 LIMA1 NEK9 RP2 CYTH1 CORO1A MYADM QKI SERTAD2 LDB1 IRF8 CD40 OXA1L BRI3 B3GNT3 SAG NDUFV2 DNAJA2 ADCY3 EIF1 ARHGAP31 GAS2L3 SPHK1 SIRT1 PARP9 SPEN CLIP1 HSD17B10 NSD1 AGFG1 PLAU SS18 SFMBT1 EIF3H FBXO11 CLCN7 DERL1 IL4R TMEM208 BRD2 CEBPG ENO1 LSM6 BCAT1 NPL TBPL1 PAFAH1B1 DOCK11 TPP1 XPO7 ZNF395 MANBA BAG3 NSFL1C CREM IFIT2 RAB3IL1 TNKS2 TMBIM6 LRRC41 AEN GBE1 VCAM1 CTSB LIPA WBP4 MRPL3 ZNF579 CAB39 SLC43A2 HDAC7 LPAR1 MMP9 SSBP4 SGMS1 GIMAP8 TNNI2 SRRM2 PPP2R2A AIMP2 AFF4 TPM4 CYB5R1 XBP1 SBDS CCNI GNB5 SERPING1 PYGL PARM1 CSRP1 MED13L CCL4 SCP2 SUPT16H ZFP36 NOC3L ZBTB11 SETD3 AP1S3 FLT1 TUBA1B GCA PLK3 TBKBP1 PPTC7 PDHX TRABD ZW10 PTGER4 DNAJC13 ZDHHC9 NFAM1 PCM1 CSF2RB HSF1 UBE2K POLR3E ADM MDM4 HVCN1 CD68 CDC26 SPAG1 KLF5 DDX60 AMPD3 CISH SH2D3C RHEB HNRNPM HECTD1 POR CLPX QPCT LLPH URM1 RTF1 NOP56 SOCS3 STK4 FBP1 ACSL4 PSME3 CAND1 SLC6A8 ACP2 GNB4 GPI TMSB10 MBNL1 NR3C1 SMOX STK24 ARHGDIB NFIL3 ALCAM GABARAPL1 CD53 CASP14 CARD9 PSMB3 UBE2L6 GPX1 ENSA FYRD1 CD36 SACK1G LYST TMCO1 AVPI1 RAB8B MAP3K1 ANXA7 ARHGAP18 NFKBIZ SH3BP2 PPRC1 PRR5 ANKRD37 TAF7 RIOK1 GADD45B SPAG9 MGAT4A PSMD6 CXCR4 SSBP1 ZFAND2B ANP32E DDX42 SLCO2B1 STRBP UQCRC2 B4GALT5 NEDD9 XPO1 C1QC GADD45A MACF1 C21orf91 TP53INP2 EEF2 RNF40 ZMIZ1 MRPS18A SAMD9 TNPO3 PPME1 TM2D3 RBM14 NCK2 APPBP2 PPT1 GPD2 NADK PPP1R12A CYC1 TXNRD1 ATF7IP HSPA5 TSLIG3A TNF FNIP2 ACTR3 USP25 HTATIP2 AP2S1 CNPY3 REEP5 SMARCE1 TPRG1L ZCWPW1 NMT1 RBPJ TBC1D2B SEC63 RASAL3 ZYX SLC20A2 FLII CHST15 ARHGDIA VPS4B EIF3F ICAM1 PTP4A1 STAG2 LGALS3BP FXR1 MID1IP1 MAP2K1 CLTC SPTLC2 TNRC6B CTNNB1 MAP3K4 ANKRD17 STAT2 SPPL2A HSPA8 CXCL2 FYN RACGAP1 AKR1A1 RNF2 ZKSCAN1 SPTBN1 SRXN1 SCD SDAD1 ADORA3 RHCG UBR4 NOLC1 HBP1 CDK14 SLC4A7 DAXX NMI EDEM1 SLC7A1 PSMB1 NUB1 ADNP BCLAF1 NT5C2 FN1 PCYT1A GNL2 TLN1 ITGAL IFI44L XDH CRLF3 ZBTB38 TRIB3 HCK GTF2I SLC22A23 SSR1 NUP50 MERTK PDE4B NOL7 TOB2 ZNF148 HNRNPH1 CDC34 HERC6 CAPZA2 SNIP1 C3 G3BP1 SDHB NAPEPLD FUCA2 ITGB2 SLCO4A1 CAPG ZFAND5 FTL YKT6 BACC1 TFAP2A BDP1 RASA1 VAV1 PRKAB1 LIMK2 THAP11 GPR183 PNP TRIM36 DDX5 FLVCR2 IL1R1 AP1S1 ST3GAL1 UBC TRAPPC4 SCYL2 THRA G6PD DOCK4 SEC24D TET2 ASAH1 SERPINB2 CTSC BHLHE40 SEL1L HRH1 CAMK1 RIN3 JARID2 CSNK1A1 MYC SLC39A6 TPI1 RASSF1 SLC39A14 RSRC2 WASF2 CNST ARID5B ATP6V1D WDR74 BRD4 NDUFS2 ACTR1A GTF2B BIRC2 SIPA1 ARHGEF2 KDM1A DENND4A SEC11A MX1 ACIN1 EIF4A2 MCM10 SLC15A3 TOMM40 MMP14 RHOQ SMARCAD1 MSN XRN2 SDS MOV10 ATP1B1 IRAK4 PDLIM7 PJA2 RALB EPB41L2 STARD3NL COX17 SYT6 CSF1R PEA15 YWHAB MFAP1 BAZ1A BTF3L4 SCNM1 RPL27 NDUFB4 ZNF622 LRRC8A UNC45B COX5B MFF FURIN HHEX NDRG1 BCL2L1 WDFY2 DRG1 SLC25A39 ELOVL1 SNW1 CD300C CDC42EP3 GTPBP4 SH3GL1 OXR1 SWAP70 RAB31 ACAP2 IFI6 NLRP3 RAMP2 RBM47 LASP1 PSMD11 CD2BP2 ADAR PARD6B RIPK2 EPSTI1 GNB1 RCC2 CHD7 DDX3X ESRP1 YTHDF2 ADORA2B ACTR2 DDX54 IL7R PTPN12 SRSF6 KCNJ15 FOXN3 HSPH1 BLNK GORASP2 HMOX1 CD180 RNF10 DNMT1 TRA2B RASAL2 SDHC GSK3B TRIP11 RNF149 ENG MLLT6 UTRN USP1 KLHL20 TBC1D5 DOCK8 TLE3 NRIP1 DDX21 CDR2 NASP EHBP1L1 TLR4 PGS1 GNB2 CDK6 PAQR5 POLR1C PNRC1 IL1RAP SOCS6 PHF23 SETX PTGS2 LPXN GNAI3 CDK13 PSMD7 EVI5 SLC45A3 LGALS3 ATG3 IGF2R EIF2AK2 MRPS23 PDCD10 SESN2 RAB5A RARA NFKB2 FBXW11 GYG1 INO80 ADAMTS1 UPP1 CHMP2B CDC50A CYTH4 CPM RASSF8 MSR1 NME2 RAD23B EIF2S2 BAZ1B PLEKHB2 DTNBP1 VAPA CDC27 PSEN1 STEAP3 PRDX2 FBXL5 CYBRD1 CLINT1 ERLEC1 CDKN1A CSK MDK RBM38 RPS6 TBC1D20 TRIM21 LTB4R SDCBP2 MAP4K4 MAP7D1 NDEL1 ATP2B4 LTN1 DLAT ANGPTL4 DDIT4 DSTN PLEK EGR2 SP3 C2 BZW1 ENPP1 KDM6B GRN UBE2V1 AGAP3 CCL5 BCAR3 MBP SYF2 RAB2A MEPCE FLNA TESC IFIT5 ALAD UBAC2 TRIM22 RPSA TXLNG AIFM2 GMPR2 PIP4K2A NPTN MAP3K11 RPS23 IFI44 BHLHE41 NFAT5 NUPR1 SULF1 CYCS MAP4 ELF2 RLIM IL23A CCDC82 ANKRD12 ZC3H14 TNIP3 TWF2 MKNK2 GRB2 MEF2A DMXL2 ZNF503 ANXA2 TMEM101 RB1CC1 N4BP1 KRAS BACH1 HNRNPU RASGEF1B BNIP3L UBE2J2 ATP8B4 EVI2B ARL4A RSL1D1 ACTB CCL8 CAP1 UBE2D3 ATXN2 KBTBD2 GLS RNF214 ITSN1 PARG F3 CNIH4 ARMC1 CCRL2 CTTN IL1R2 DCTN2 VCAN C14orf119 ATP6V0D1 KTI12 RNF19B SERINC5 MAFF TMEM154 UBE2Q1 DAB2 MAPKAPK3 ADAP2 ATP2B1 HPCAL1 ASAP1 HSPB1 FUNDC1 LCP1 AHCTF1 CTSH RPS6KA3 EZR CHIC2 ERH SLC43A3 BNIP3 LIMD2 PTP4A2 RPIA HNRNPR MTA2 CD163 TSC22D3 CCNY GGNBP2 ITGB1 ARF6 PIK3AP1 ZNF75A DCTPP1 HNRNPH3 CSNK1D PLAC9 PLAUR UGCG GLIS3 ARL5B PSMA5 RALBP1 PISD ASRGL1 IVNS1ABP GOLGB1 BTBD10 ADCK1 CASP8 TNFSF13 TFRC C1orf54 WDR18 CAPN2 STAT1 HK3 SNRK RUNX2 MAPKAPK2 SAFB2 CXCL10 MKNK1 FXR2 LGR4 PPBP ALOX5AP PUM1 YWHAQ TRIM38 CD44 CLN3 PDXK CCDC51 CDV3 LAMB1 RCSD1 ARPC4 FHIP2A OSGIN1 TMEM201 GLIPR1 VCPIP1 SLC25A28 ARHGAP25 FRMD4A DYNC1I2 ACO1 SUPT6H MED8 ILF2 SYK CD48 YWHAZ PHACTR2 FHIP1B HK2 MRPS22 DICER1 ANKHD1 DHX36 TOP1 UBTF NFKBID CD200R1 MLF2 IFIT1 PRP4K TNFRSF21 SH3GLB1 FKBP4 VPS26B CDC42BPA HSPA9 PIK3R1 ATF5 OPTN FBXO32 RAB32 MTF2 RNF19A DUSP12 SLC23A2 IFITM3 CIITA TP53BP2 ARHGEF10L NRP2 MAFG INTS6 BPTF NCOA1 REV1 ATP13A3 LPIN2 ARPC2 SF3A3 ACVR1 DNTTIP1 CSTB TRIP12 PRPF6 HMGB2 TSSC4 EIF4G2 SRSF5 RCAN1 UBXN8 RBM3 PPARD ICAM2 G0S2 LMAN2 PRPF19 MAPK6 FADD SRSF3 FAM111A NDUFB1 TGFB1 SIK2 PEX16 B3GNT2 IRF2BP2 P4HA2 BECN1 SFPQ AKAP7 GTF2H1 ARHGAP30 NPC1 UNC119 LYPLA2 CLIC4 EGR1 HLA-DRA CASP1 PPP1R15B LMO2 SLU7 LGALS8 MFSD2A SFT2D1 EIF5B DRAM1 PITPNA IGSF6 PELO CDC42 ASB6 AIF1 GMNN USP18 KLF9 FAM168B CYP2D6 IFIH1 EIF4ENIF1 PPARG PSMA6 FJX1 STEAP4 MAPK1IP1L PECAM1 NOB1 GIT2 ZHX1 TSPO WEE1 ZNF274 SIAH1 YIF1B PEF1 TM9SF2 AP2B1 ARFGEF1 OSTF1 SNX3 BST2 DNAJC1 ZBTB7B MED1 PPP2CA PLOD3 MNDA GCNT1 DDX41 UBN1 TKT IRF7 RASGRP3 TGM2 MAGEF1 AGPAT2 FAM111B AMPD2 BRD7 RRAGD UBE2T PTPRE APH1A KCNN4 SLC39A13 STK17B UBL5 GRK6 CHORDC1 MREG YTHDF1 RAB5C PNRC2 HNRNPUL1 PRRC1 PXN RGS10 SSBP3 ELL HBEGF CTCF STC2 ARID1A EIF3J PRKAR2A SMS SKIC8 VASP SF3B2 RNF7 PPP4R2 COXFA4L3 NIT1 FMNL3 EDN1 CWC22 SLC61A1 ADCY4 GNE MAT2A CTSS VCP S100A8 CD84 ZFP36L1 BET1 ITGAM LSG1 USP10 UCP3 RAB3GAP1 MED27 TSC22D2 KPNA2 TFE3 TXNIP NUFIP2 SNX8 TRIM25 TRIM47 ITM2B FABP5 TEX264 DENND2D MGAT1 PLXNC1 RIF1 IRF1 MRPL24 RBM5 CNOT8 RWDD1 THUMPD3 PTPN1 SMC3 DUSP5 LEMD2 IRAK2 POLR1E NCF4 SMPDL3A IDH2 ST3GAL6 FAM32A NR1H2 VPS39 ARF1 SRGN MAPK14 CCDC9 CCNF SH2B3 LRRC2 TMEM165 IL27 CBX4 SNAI1 CPNE3 CSF2 TBC1D1 RSAD2 ZSWIM6 CSGALNACT2 BCL2A1 JAK1 ZRANB2 RPL4 CEBPB KCTD10 DUSP6 SH3KBP1 ACSL5 SDF2 HSPA4 NCF1 METRNL TIPE2 HM13 SLAMF7 NAA20 GTF2F2 RAPGEF1 DTX3L ZDHHC18 TSPAN14 AMD1 NUCKS1 GLUL EIF3D GPBP1 ZDHHC5 WASL LPIN1 PRPF3 GLIPR2 PHF3 C3orf38 DPH1 RPS16 TSPAN17 EPAS1 DUSP1 SDCBP TMEM92 ATP6V1F ODC1 CMPK2 IQGAP2 PSMD1 DYNC1LI1 MOB4 CRK RPL26 ITPA RAB1A CYP1B1 CCDC93 PPP1R15A MRPL51 RBM18 SNRPB2 PSMA3 FNDC3A DYNC1LI2 A4GALT ADRB2 SYNE2 CFLAR SLC3A2 ARPC1B RNF25 TSC22D4 UBQLN1 RGL2 NUP155 CSNK1G1 TRANK1 NEK6 HERPUD1 GGA2 EHF KLF13 MICAL1 VIM SOD2 KDM6A ISG15 GATAD2A SRP14 USP16 UBE2W RPS21 TIAL1 STX3 GIT1 SLC25A5 SVIL CHD8 CSNK1G2 STK10 CAMTA2 MTMR6 PDS5B RANBP2 CARHSP1 GPCPD1 PRDX1 HMGXB4 PDP2 COX7A2L TPM3 ATP6V1B2 RTN4 M6PR ZNF75D DBNDD2 EIF1AD SQSTM1 LMNA UTP23 GEMIN6 CSF1 KLF3 ZNHIT2 GABARAPL2 CD82 NUBP1 TSPAN31 NME1 RAB4A ABL2 CYBA TAP1 DCP2 NRP1 C1QB TST POLB VPS13C DHX58 PSMB8 ARHGAP27 TJP1 SASH3 MBD2 SLC6A9 BEND7 STK40 CTNNA1 USP8 ERC1 ZFP36L2 NIPBL PGK1 LCORL USP53 RBM39 ANXA1 SNX9 IFNGR2 MORF4L2 PYCR1 PPP1R9B CAPZA1 EXOC6 AURKAIP1 DYNLL1 PREB PCNA MAZ RPL6 S100A10 PPP4R1 CSTF2T RGS2 LTAP1 PATL1 RBM25 FBXO30 BTF3 ZNFX1 PLA2G7 CREG1 GPNMB CALM1 TYROBP GPRC5A OLR1 OSBP ACBD3 CBL DEK LTBR ETV7 ARID4A TUBA8 C1QA SON PHF11 USP7 CHID1 MAP1S HCLS1 ZBP1 RELL1 LMNB1 PRKCD PSMB9 POP4 ZNF292 GAN INSIG2 SLC39A7 RBBP6 NFKBIA BAIAP2 STARD8 SP110 TIMM8A TNFAIP8 SERTAD1 PAPOLA UCP2 L3MBTL2 CACYBP PSMD12 PRDM1 IER3 MRPL33 NDUFV1 CDIPT F11R ZC3H12A RHOC RFC2 RPL28 FBRSL1 PPIC EHD4 CCR1 CYLD TFIP11 CCT3 NAGK ZFC3H1 PSAT1 VSIG4 TXNL1 PPAN NUP153 CPPED1 PIK3R4 ZEB2 VDAC2 ALDH7A1 TNFRSF1B UBR5 EVL DNAJB12 NIN KLF6 EPN1 NECAP1 LPGAT1 PNN WDR5 GNPTAB ARSG FGR DNAJC14 AMBN IQGAP1 ARX CSDE1 SLFN11 WIPI1 INHBA MRPL17 NAV1 ABI1 MITF LFNG ZCCHC4 DENND2C PRDX6 IWS1 USP3 UBE3A TCF7L2 PPP1R8 CORO1B REV3L SAP30 TMEM123 AP2A1 SENP6 TLR2 MYCBP2 ILF3 CKB CD81 CD47 IL33 PLCL1 KLF2 CD14 VAT1 RASA2 DAG1 PSTPIP1 PXK SUPT4H1 MX2 CUL1 AP2M1 P4HA1 TMEM156 RALY NAB2 AGPAT3 AATF DIAPH1 SPOP GABPB1 ALDOA OXSR1 SLC7A11 RPL23 ATL2 UBAP1 PHF13 FCER1G TPX2 TRAF3IP2 BTG3 ACVRL1 RUNX1 DDX23 HIPK2 FERMT3 SPNS1 NUP98 ANXA4 SLC46A2 ZC3H12C CLTB MYO1F CDC42EP2 CISD3 CSF3R WIZ PNPLA8 EMP1 PML ZFP30 SEC61B SSB CORO1C CPEB4 PSAP SNRPB SAR1B EIF4G1 PHLDA2 ATP6V1A UBE2D2 SAR1A RHOH PTDSS1 CRADD NTN1 UBASH3B EIF4E FUCA1 RASSF4 TNS1 SLC7A7 WNT5B HS3ST1 NDUFS4 METTL3 VEGFA VDAC3 METTL9 ARGLU1 ARPC5L TMEM9B LSP1 PLEKHO1 VAMP4 GSPT1 RNF181 LRRK2 UBB EXOSC3 SPECC1 SPI1 SUMO1 ARL8B SLC4A1AP KIF5B ELAVL1 ARID5A CDC37
Column: jvi.02035-24-s0009.xlsx-Sheet1-gene

Genes (1814): TMEM50B PLAUR MID1IP1 INTS12 FYRD1 CCDC88A B3GNT5 TXLNA MACF1 SIRT7 DENND10 WDR48 ERBIN MCTP2 UTP6 PPP1R15B SRM GRN TNFAIP8 KLHL24 SAV1 DENND2C POLR2D PIK3R1 CCDC174 THAP5 DNTTIP2 RAB7B C7orf25 CLP1 TRIM59 MALT1 MIS18BP1 SLC1A5 IMP3 SLC71A1 C21orf91 PRRC2A EFNB1 ARHGEF18 STRN3 CNOT1 SCAF11 ADNP2 DCP1A KPNA4 LFNG ABHD17C PHC2 RPL29 TMEM165 DUSP5 ZNF292 YTHDF3 XPC NR3C1 NUFIP1 NBR1 CBLL1 YEATS4 RPS17 MAP3K4 REV1 FASTKD5 FBXO11 BCL6 MCCC1 RARS1 PREB PRRC1 MRPL16 NPC2 SUSD6 MPHOSPH8 PRKAB1 LENG1 KRR1 HBEGF ZNF12 TRIB3 PDCD6IP TRIP11 PPP1R9B VCPIP1 PIP4P1 MIDN TMEM184C BCLAF1 RPL10 CKS2 KRAS SMAP2 SPART ZNF106 IPMK CEP44 INTS6 NFKBIE DCUN1D5 ZNF335 PUM1 THUMPD3 VPS26C MOCS3 LMBR1L HDHD3 CDV3 IKZF5 KDM3A RNF19A CEBPG CDK7 SGMS1 ZBTB24 PAFAH1B1 TSLIG3A ZNF800 MIS12 KCTD6 NYAP2 SAP30 NFIL3 ORAI1 UBN1 ANKFY1 TAF9 MTREX FBXL5 AXIN1 RPL11 STAG2 GOLGB1 PCYT1A B3GNT3 PTRH2 KMT5B AP5M1 RPS25 GTF2A1 CHML NPAT UTP23 LRRFIP2 ANKRD50 COMMD9 OSBPL8 IP6K1 AP1S1 DOCK8 FNDC7 ATF7IP LTN1 OGFRL1 SMARCA5 ARID1A STK11 PHF11 EXOSC8 SAFB TINF2 CREBBP IRF8 XIAP B3GNT2 RBM38 HEXIM2 CUL1 PIAS1 MED11 RNF19B VWA5A PRRC2C PDZD8 RRP1B PPP1CC EHF MAT2B TXNL4A DDX3X SWAP70 CLIP1 USP18 MNT GIMAP4 RNF103 NAPEPLD RPL34 SLC35E1 TM2D3 INO80 MAP1S ATG5 ECPAS PPP1R12A NFKBIA S100A10 DCLRE1C PUS3 NMT1 CUTC ZNF217 CCNG1 GRAMD2B SASH3 NAA30 NOB1 CANT1 C2orf68 YJU2 GTF2I AKAP8L MIF PGAM1 ARPC1A CHD7 CXCR4 NR1H2 HMG20A NLRP3 PATL1 MTRF1 AEBP2 AEN TXNRD1 TBC1D20 SMCR8 MED4 EIF4A2 RASSF8 RNF217 USP15 PDCD10 BNIP1 DALRD3 EIF4A3 APPBP2 NUP50 TPT1 GLI4 BRD7 ZCCHC8 MBNL1 DAGLB RPS11 PCM1 PELO FURIN PNRC2 PPM1D CSNK1D NSD1 SMAD4 SENP5 MRAS TLR2 ARPC2 SYNE3 ADNP FKBP5 ZFYVE16 METTL5 RDH14 RBM39 USP7 CHD8 C9orf78 NCOA1 ARRDC4 STK4 OBI1 VSIR SUCO SOS1 ZNF696 DMXL2 CDKN1B PGP MGST3 THEMIS2 RIPK1 TOB2 IFT20 PHF13 SPI1 ABCF3 MT-ND4 GIT2 GCNT2 HBS1L ZMYND8 MED13L RPS16 GORASP2 FOXO1 HVCN1 SNRPD1 TMEM245 FKBP15 OSBPL11 PJA2 HERPUD1 BLTP3B IER3 SBNO1 PSMD4 LRRC14 TMEM127 PEDS1 SLK SLC66A2 COX7A2 YY1 SNAPC1 RLIM CASP8AP2 TOE1 RPIA RIN2 DDX17 PTPN18 NFKB1 CD84 SRP72 C9orf72 PNPO BRD2 SLC16A6 ST3GAL6 EIF4B CDKN1A AP5B1 SP110 PRDM1 RBM19 HERC1 GIGYF2 ZRANB1 NDUFS5 MRPL34 KAT8 HSPA8 ARCN1 IFIT2 ATF4 SSR4 ZFR CDC42EP4 RAF1 BHLHE40 M6PR CD58 MED15 MXD1 RRP7A RPL24 HELZ CEP295 MTG2 FBXO28 KDM5A DHX29 SECISBP2L RNF13 DCLRE1B TPM3 ZBED5 RSAD2 SH3BP2 HNRNPDL BAZ1A ADM PRPF3 CCNL1 ANKRD37 AKAP8 SAP30L CIC CCDC127 PARP4 TRIM3 NPM1 TUT7 RANBP2 FOS LIG4 RAD21 DOCK10 IFIT5 PRMT1 JAK1 IVNS1ABP PHF23 POLD3 DOK1 TTC1 ACSL5 CNOT8 ZNFX1 ATP2B1 MED9 ZC3H4 XPO1 MTF2 VPS29 KDM2A ASXL2 ELF2 RASSF7 TRIM25 TLK1 SLU7 PLEKHO1 SNRK TEC NIN RIF1 EAPP RASSF4 TOR1AIP1 FMNL3 PLEKHF2 UBAP1 DHX36 PELI1 CNOT2 MTDH CTDSP2 CCDC117 OTULIN SEL1L RPL26 NEMF ZNF79 RPS15A BCL10 STARD3NL SYVN1 CDC5L LSM8 ELL2 HEATR3 SLC31A1 ENPP4 OGFOD1 PHACTR1 HACD2 RASA2 PRMT9 MREG RMP64 CCDC186 FBXL15 TNFAIP2 GADD45A LGALS8 TMEM87A SIAH2 UTP15 CAND1 TM2D2 PPARG WASHC4 WDFY2 RNF214 RRP15 DHX8 NVL FBXL3 TLN1 TOR1A ZNF329 DUSP6 POLR3D ZNF410 WDR43 SVIL FOXJ3 HECTD1 PAXBP1 ING1 NSFL1C RNF169 IKZF1 UBR2 ARAP1 CAPZB CDKN2AIP MGAT1 METRNL CHTOP SOCS6 TMEM248 CBL USP16 UBC NEK9 C2orf69 RPLP2 SETDB2 GEMIN6 PIK3R5 TTC31 SQSTM1 CGRRF1 BYSL ATG101 DNAJC16 ANKMY2 WWP2 MESD TNFSF13 CRKL WASL NUFIP2 THOC2 LUZP1 TOP1 GPANK1 ZFTRAF1 ZNF830 UTP18 LTBR EIF1AD RPS28 HMGB2 ARFGEF1 DOCK11 C19orf25 TASOR METTL25 RAB9A MT-ND1 RASSF1 PIK3IP1 PRDM2 UBTD2 WSB1 PRPF40A LYST ANKRD17 DEDD ZFP36L2 PLEK MAFG UQCC4 ARRDC3 VDAC1 TALDO1 RPS9 EPC1 SRSF4 RRP36 ADRM1 EIF2B2 EEF1G PML MED13 SSBP1 FAM53C MSR1 NOP56 KCMF1 SPTLC2 CREB1 NFKBIL1 ATG3 RPL27 LACTB CERT1 TXNDC17 ZEB2 FBRS RAB18 KLHL36 AHCY TBC1D2 RNF6 RPL28 PTPN1 ANGPTL4 TP53RK TSSC4 GOSR1 EED NUDT3 SENP6 CTTNBP2NL SIK2 ITSN2 U2SURP SCIMP TAP1 NKTR RAE1 CD80 COQ10B C5orf24 TIMM29 RBSN OSTC CDC40 CWC22 MFSD12 SLC25A36 CAMLG EGR2 TRIM33 SAP30BP ZNF688 ZNF146 PRPF8 CASP3 CASS4 OXR1 DDX6 CD24 CLCN7 SLC25A51 TYROBP UAP1 SYNE2 TNRC6B SLC6A6 SRP68 TPR RARA ZBTB7A VKORC1L1 AKAP9 SH3GL1 TOGARAM1 MT-ND5 SUZ12 ITGA2B PEX11A ANKRD49 RAB1A RBM25 STUB1 NME1 ZNF143 TMEM123 VIRMA TXNDC11 FBXW11 HAPSTR1 BAZ1B AP1G1 RPUSD3 RASGEF1B SGK1 SRRM1 ZFAND2B PTAFR RPS8 TCIRG1 KLF13 KPNA2 PLEKHF1 LYSET FAM111B EZR ARHGEF2 KLHL28 HERC2 EIF3E SRSF10 GNA15 MAMDC4 CEP170 BAG3 SRSF3 ANKRD22 ARHGEF10L ABRAXAS2 MTRES1 DUSP1 TNFRSF1A RAN CCDC180 NFYA AHR SPEN DDI2 RAB35 WDR33 RNF146 ASXL1 SIRAL1 UBE2D3 SLC25A28 SCAMP4 ZBTB7B QKI PPP1R15A FAM168B UTRN DNAJB14 SLC7A6OS ARL5B KBTBD4 FERMT3 ANKRD13A PTPN2 SNX6 PTGR3 BIRC6 UBALD1 RLF MKRN1 PLEKHA2 MAIP1 AZI2 MVD TRA2B RPL7L1 MTIF3 IFNAR1 GPBP1 CLPX HNRNPLL JOSD1 MIA3 COX4I1 CMTR1 LRP10 SMC3 HECA DAXX GCK ATXN7L3 SULF1 RP2 UNC50 MRPS18A DNAJC14 STAM DMXL1 ARPC1B PMAIP1 KLHL20 C3orf38 CDADC1 BEND7 CRYBG3 ANKHD1 SRSF7 NUS1 IL4R PER1 PFKFB3 RSRC2 THAP11 TIMP1 CCM2 HSP90AA1 PKN2 MTF1 RTF2 ROCK2 DCAF1 TGIF1 GHSR RUNDC1 SS18L2 ACTB KCNJ13 COMMD5 LIMA1 KLF9 FOXN2 ATG2A TXLNG RPS23 LGMN FUOM NSD3 RPS12 YPEL3 BIRC2 ARHGAP21 USP33 TERF2 HNRNPA0 GEMIN7 CRNKL1 BCAT1 CLK2 NRBF2 PDPK1 ZMIZ1 TUBA8 PRR14L PHF5A FJX1 NCK1 WDR53 SAFB2 WASHC1 MED18 CLK4 DNAJC13 MOB3A FAF2 HNRNPU GPATCH4 B3GALT4 TSKU RPL7 SF3B1 UBR4 GATAD2B DOP1B MGAT4A SFPQ MDH2 BCDIN3D RPS3A SP3 DDX28 KHNYN ESF1 CDPF1 TSLIG1 MBD2 TBCA CNOT9 FNIP1 MYO5A NAV3 RPS20 LPIN1 RPL37 SMAD5 SMARCE1 SLC20A1 RBM12B ALOX5AP RIOK1 B4GALT5 RPS4X VPS37A AHCTF1 TMEM11 FHL3 SNAPC2 CHRAC1 TMEM63A FLVCR2 ADGRE5 AVPI1 PPARD RHOH RGCC JMJD1C SLFN11 SEC24B RSBN1L GSAP PEX13 PWWP2B ZNF644 PIM1 CDK12 CGGBP1 TBC1D12 MVP TMEM186 MAP3K11 ZBTB41 RPL8 SNRNP40 ZBED1 CSTB PSMC6 LCORL TRAPPC4 TSPAN14 C1QB ZBTB38 SPRTN IL10RB PPP2R2A RPL32 PNN KIAA2013 RSBN1 DDX23 ZKSCAN1 PHF3 UFL1 TMEM203 PTPN6 CDC42EP3 DNTTIP1 UBE2J2 PLK3 DICER1 ERI1 BAG5 CNOT4 PPIG CYSLTR2 ZBTB43 PAG1 IRF2BP2 ATP6V1B2 GNAI2 IRF2 PPP2CA ZNF787 PSMC2 G3BP1 PPP4R3A PARVA RPS6KA1 H3-3A ITPRID2 SNW1 LTAP1 CREBRF ATP5MC1 CNOT7 CCDC93 CNNM3 USP47 SLC30A1 ZNF524 UBE2W TRPM7 AURKAIP1 NPEPPS RHOF ATMIN TGFBR1 IFNGR2 MIER1 KLF10 POLR1G GAPDH FSAF1 SMIM29 HES6 RPL22 PUM2 PSMB1 PPP1R10 ARHGAP18 DCAF11 EIF1 RPRD2 NEK6 NRDC IK LONP2 POP7 FRAT2 RPF1 CREBZF RGS10 ZDHHC20 SNRPD2 DDX52 DTX3L MBLAC1 SON ARPC4 MRPL15 LSM14A CYP20A1 CD79A EDEM3 EPC2 ZNF148 NDUFB8 TRIM24 SMG1 TAF1D NDUFV1 RPL35 OXSR1 PTBP3 KMT5A FNIP2 MT-ND3 NAMPT ZC3H13 LYSMD3 FAM120B DIPK1A CHST3 NPC1 CFAP97 RBM26 MOSMO PSMD12 ANKLE2 TRIM36 KAT5 STPG4 SMNDC1 CSNK1A1 ZC3HAV1 PPP1R8 YWHAH AGTPBP1 LUC7L NASP TOR1AIP2 DDX5 WDR55 DDX41 RPL3 ZFP2 NAF1 TBC1D10B GSR HMOX1 EIF2S2 STK17B MGAT2 ELOA H2AZ1 CHMP7 MAP7D1 ZNHIT6 HBP1 SPATA2 AGFG1 RSPRY1 PDS5B LAMTOR3 FBXO33 GNPTAB GPR34 ARID4A EIF4E DNAAF2 NUMA1 PDE12 ICAM2 YTHDF2 TAX1BP1 SERTAD2 DUSP2 UBR5 SEMA7A DNAJB1 ZDHHC5 SNX11 SINHCAF CEBPB MRPL36 ARL4A NIFK WTAP RUNX3 MAP3K8 RNMT ZNF654 RBM5 SLC38A2 PSPC1 ABHD13 PIK3CG WBP4 CA4 BOD1L1 TOMM70 KDM1A PCBP1 CD53 OSER1 CHRNA9 SLC39A7 HUWE1 CTSS POGK MEAF6 SLC35H1 LRRC8A SNX16 TRAF3IP2 USP1 CHCHD1 NFYB MBIP REEP4 TLE3 GAPVD1 NRF1 DCAF10 PPP4R2 EXOSC3 GCC1 SOCS3 KHSRP SYF2 RHOB DAAM1 SETX PSMC1 ENPP1 DDIT4 VMP1 THRAP3 HSD11B1L RGL2 RSF1 ZNF322 CTNND1 SEC24A SYNJ1 LRRC47 BCL3 IRS2 SLC36A1 TMEM154 KLF4 GTPBP4 TRANK1 C6orf120 RPSA TIFA ZNF395 VPS72 FBXL20 TUT4 LRRC41 GPCPD1 ERLEC1 RRS1 RACK1 MT-ATP6 RPL17-C18orf32 FHIP2A ZNF638 PSME4 EXOC8 NOP9 XRN1 PHIP CTDP1 MGA MRPL17 PNPLA8 CISH UHRF2 ATOSB RFK SRPRA NAA20 SRSF5 DYNC1H1 EXOSC4 NECAP2 NUMB IFIT1 SOCS1 KIN SFMBT1 GPX1 ARGLU1 TIPE2 NCOA3 PAPOLA GPAT4 CHIC2 UFSP2 TNFRSF1B SNRNP35 MT-ND2 ATP5ME WHAMM CEP57 LONRF3 ATAD2 RECQL SPG11 TEX264 STK17A RSL1D1 DCAF6 YTHDC1 CPEB4 ESCO1 TRAF6 TCEANC TBC1D5 DCAF8 VPS37B LIMK2 TAF5L SEC23IP ATXN2 MED1 MARCHF7 SRSF1 HS6ST1 N4BP1 LLPH VPS4B DDX24 RB1CC1 NOTCH2 ZBP1 ACBD3 PTGER4 WBP1L NFE2L2 ATP23 LGALS1 FBXO39 PPBP YRDC MED8 TBPL1 REXO4 SLC25A5 TASL PANK3 STARD7 NOL9 PTMA NUDT7 FEM1B TCEA1 CYBB GOLGA5 KMT2B RAC2 PEX16 KIFBP MDM4 RPS5 ZBTB11 WDR74 PIM3 SH3BP5 PRPF38A CHD1 ZNF592 PDCD7 FOSL2 PCF11 STRN RBM6 MRPS33 APC FTSJ3 RAB5A C1QBP NUP153 EP300 CEBPD NSRP1 CNST SLC39A14 RPL36A-HNRNPH2 RAB20 VPS13C ANKRD28 IL10RA RPS29 NOLC1 THUMPD1 CLK3 DBR1 USP24 TBC1D9B ZBTB35 COIL OGA UTP11 PXN RPS21 ZC3H14 PTPN12 RPS6 SCAF4 GPATCH3 PPP4R3B ELOB DDX20 OSBP TRUB2 ARHGAP9 CCDC59 TNKS2 RPL23 SGPL1 TMEM70 ADAM17 TXNIP ARID2 CCDC51 MRPL50 C6orf62 NFIC METTL1 SFSWAP MOB4 TENT5A MORF4L1 ARHGAP5 RBM15 ARPC3 CDK13 ID2 CLOCK TNRC6A GSN CASP8 TIRAP OTUD4 NDEL1 TDG AGAP3 ZBTB1 CCNK PNISR ADGRL2 GFOD2 KLF3 POLR1F INSIG2 LEO1 FAM76A KTI12 HRAS CFLAR IWS1 RAD23B PPP2R1B PPP1R3D CHD9 UCP3 AFF4 SMPD2 RIN3 GTF2H1 GMNN TUBA1B A4GALT NOPCHAP1 UGCG PDE4B BATF2 BRD4 TREX1 POLR1C EBNA1BP2 DENND4C GTPBP8 WDR44 LIN37 TARDBP TRIB1 SPTBN1 SIAH1 HPS1 TICAM1 ZNF283 AMH C11orf68 ARL14EP EEF2K PRP4K ETS2 RAP1B REL ZCCHC2 TAF7 UTP3 FLI1 CTCF RBMX2 BORCS6 RPS15 BRI3 ANGEL2 SMCHD1 CYTIP RXRA SELENOS IRF3 TASOR2 SERTAD3 QTRT2 KBTBD2 AHI1 CEBPA NME2 MRPL44 SLAIN2 PPTC7 RPS13 PITPNB ZNF236 TST WDR82 HNRNPUL1 SLC45A3 SAMD9 MAX IRF1 RESF1 PAK1IP1 RRBP1 GCNT1 PNRC1 GCC2 SNX14 S100A8 CCR1 INSIG1 RBM22 BTF3L4 MYC RASA1 BRD10 ZMYM1 PCGF3 EIF4ENIF1 ZFP36L1 PWWP2A MARK3 PUS1 AASDH TFEC B4GALT1 SETD2 GPATCH1 PSAP PSME3IP1 COX7C TRIP12 FADD RETREG3 SLC25A33 UBE3A TGS1 DERL2 LPGAT1 HMGXB4 FXR1 NPM3 TMF1 POGZ KLHDC2 SLC31A2 PPAN TRIM38 CLTC CIRSR LRRK2 PLIN3 RPP38 USP6NL THAP7 VCAM1 TNFSF9 RAB32 HIPK1 TRMT10C FNDC3A ABHD17B SLC35G1 FBRSL1 NIPBL ZFC3H1 RPL6 RETREG1 SNX2 BMS1 STX3 DENND2D CGAS HRH1 FDFT1 DPF2 UPP1 VASP SLC35A5 KAT7 USP9X SKIL CD2BP2 SPSB2 GPR137B ECM1 CWC15 ARID4B TOPORS STX11 TOR4A EXOSC9 EIF4A1 DDHD1 CDC42EP2 ARRDC2 MDFIC ELF1 PUS7L RTF1 RPS3 SPSB3 MRPL38 SETD1A PHF12 TRIM56 SETD5 MYCBP2 DEGS1 NRIP1 GGNBP2 SUPT6H MYNN AP2S1 RBBP6 CD274 CYLD SHOC2 BACH1 PLAA MIIP TBL2 DNAJA2 KDM6A MOB1B USP10 RBM8A CDC42SE1 NAT9 AFTPH RUNX1 AMD1 JRKL B2M HYCC1 STAT6 WDR12 RPS18 SLC3A2 CLK1 ELL HINT1 KLHL21 IREB2 TARS1 HSPD1 ZBTB22 JAK2 BET1 UGP2 DYRK1A YTHDF1 RPL5 ATAD2B ARHGAP25 CREM ARG1 SRRM2 ERC1 CASC3 MAP3K1 NFKBID SLC4A1AP ANKRD12 EML4 ZNF639 APPL2 CSNK1G3 KIF1B CCAR1 POLR1B PSMD7 ELF4 HK2 DNAJB6 CSRNP1 EIF2AK3 TMEM60 MEF2A ZC3H18 SDC2 RCHY1 EIF3A BPTF COXFA4 HACL2 AKR1A1 CCDC142 COPB1 ENTPD7 LATS1 NOAZFP ING2 TOP2B DTX2 FAM111A MRPL47 PDS5A IFNGR1 MRPS18B BCL2L1 NFE2L1 DCTN4 MRPL46 PHAX PGS1 SHC1 ABHD8 PRCC RPL38 GRPEL2 SERTAD1 KCTD10 NXPE3 MED7 RELL1 PLIN2 CMPK2 TRIM22 MARK2 ZNF22 FNBP4 NOP53 KEAP1 CHMP4B ACOT4 RPL22L1 RPLP0 TMEM126B RALBP1 TAPT1 UBAP2L CWC25 PIK3C2A SF3B3 RPS6KA3 ARF6 SRXN1 MAP2K7 CENPC USP3 KDM5B CSTF1 CYTH1 ABL2 SCAF8 CNEP1R1 RNF139 BLNK PHF20L1 PLCL1 C1QA C1orf52 UBE2S MAT2A LSG1 TRIM21 TMPPE TNIP2 XBP1 DPH2 NRP2 CEBPZ MEPCE HLA-DRA NUBP1 SUPT20H HYAL2 SOCS4 PLEKHJ1 C11orf58 UVSSA CCDC85B SECISBP2 MALSU1 VPS18 GTF2B WAC ABT1 MACO1 ADAR ACAP2 BTAF1 RPP25L UBE2B PFKFB4 MRPL41 GPBP1L1 TYSND1 TRMO REST TRIM26 SUPT16H SPRED1 ZNF207 ARID5B USP8 MPHOSPH10 MCMBP MEF2D TLK2 NCOA7 KIAA1143 SLC46A2 ZFP36 RHOQ BRIX1 E2F3 WASHC3 ZC3H12A CEP63 RAB8B TIPARP ARID5A SLC43A2 TLNRD1 ZRANB2 ARMC1 DPH1 IFFO1 TMEM129 SRGN ZFAND5 CWF19L2 TLR4 DNAJB9 TAGAP ZHX1 IL16 TACO1 KMT2E ZNF75A IER5 FCER1G ZSWIM6 RNF111 NABP1 KLHL9 NXT1 GNA13 PI4K2A DNAJC2 ZNF282 TSC22D4 STAM2 LRRC42 ZFYVE26 MLLT11 BRD8 RO60 PWWP3A SCO2 RP9 NUTF2 WAPL CDC37L1 BFAR GIMAP8 ICAM1 CPNE1 GGCX GOLGA1 YIPF4 VIM ZNF16 AFF1 RANBP3 CCDC82 MYD88 DEK SLC61A1 VEZF1 KLF6 LCP2 IFIH1 ZNF622 TAF11 RBM18 LONRF1 MPDZ NKAPD1 ZBTB40 FEM1C MORC3 ALKBH5 SF3B2 EVI2B CLN3 TFIP11 PIAS4 CTSA PPRC1 TRMT1L BDP1 UBR1 BCL2A1 STAMBP BHLHE41 UBL5 RBM14 HILPDA ZNF24 C14orf119 PABPC1 ZNHIT2 E2F6 CNOT6L IRF7 LARP4
Column: jvi.02035-24-s0009.xlsx-Sheet4-gene

Genes (7): IFIT1 IFI6 SIGLEC1 IRF3 CD163 IRF7 IL18
Column: jvi.02035-24-s0010.xlsx-Sheet3-GENE

Genes (200): SERPINE1 TLR3 LCK TPBG ABI1 CSF1 CLEC5A IRAK2 RGS16 CXCL9 TACR1 PIK3R5 NDP CYBB IFITM1 RASGRP1 HAS2 GPR132 OSMR CCR7 BTG2 RELA IL18 PROK2 KCNA3 TNFRSF1B CMKLR1 IL1R1 PTPRE SEMA4D SPHK1 HIF1A OLR1 P2RY2 GPR183 TNFRSF9 FZD5 AHR KLF6 IRF1 NLRP3 MMP14 PDPN IFNGR2 TIMP1 CCL20 EREG CD70 LDLR NOD2 MYC RGS1 FFAR2 ADGRE1 RAF1 VIP EBI3 AXL ABCA1 RNF144B CXCR6 ICAM1 TNFSF9 CXCL10 SLAMF1 PLAUR CSF3R GNA15 PDE4B P2RX7 CD82 CCL22 ITGB3 ATP2A2 LCP2 TNFSF15 NPFFR2 CCL17 LYN C5AR1 IL12B SLC7A1 IL6 SELENOS LY6E IL10 CD55 CCRL2 CD14 CXCL8 RIPK2 ADRM1 CHST2 FPR1 BEST1 INHBA HPN PVR PTGIR LAMP3 P2RX4 GNAI3 CXCL6 ICAM4 SCARF1 AQP9 SLC4A4 MSR1 LIF ACVR2A NAMPT SLC31A1 CD69 GPC3 IL18R1 ATP2C1 CCL24 CCL2 NMUR1 CX3CL1 TAPBP F3 PTGER4 KCNJ2 IL10RA MET C3AR1 TNFSF10 CD40 RTP4 SLC31A2 CXCL11 IL1A HRH1 ICOSLG IL1B SELE TNFAIP6 EIF2AK2 EDN1 OSM APLNR MEP1A PTGER2 IL15 IFNAR1 STAB1 PSEN1 SLC11A2 CD48 DCBLD2 PCDH7 EMP3 TLR2 TLR1 RHOG GP1BA CALCRL SGMS2 SLC7A2 SLC1A2 MXD1 CCL7 ACVR1B BDKRB1 GABBR1 SCN1B KIF1B IRF7 CSF3 IL4R ADORA2B ADM LTA NFKB1 CDKN1A KCNMB2 SRI ROS1 SELL HBEGF IL7R NFKBIA ITGB8 OPRK1 IL18RAP SLC28A2 ATP2B1 CCL5 MARCO TACR3 MEFV ITGA5 IL15RA IL2RB GCH1 PTAFR NMI BST2 LPAR1
Column: jvi.02035-24-s0010.xlsx-Sheet5-Inflammatory_gene

Paper: PMC11917525
